Paper: PMC10805801
Gene lists read by software from the paper's tables and supplementary files (Rummagene). Names were converted to human gene symbols, whatever the organism studied; row order is not kept.

Column: 41598_2024_51536_MOESM1_ESM.xlsx-Sheet1-Supplementary_Table_1_480_intersection_DE-MAAGs_obtained_from_venn_script
Genes (471): THEM4, TAF15, TSHZ1, NELL2, ETS1, CD81, FNBP4, LARS1, ASTE1, FLT3LG, CCT8, TRMT13, CX3CR1, EXOSC8, PDCD4, ZNF512, GZMH, P2RY8, SH2B3, RBBP4, EIF3L, GPRASP1, EEF2, CCT6A, PCED1B, NUCKS1, ANAPC1, IL10RA, ZNF266, OGFOD1, WDR54, IL11RA, REPS1, NOSIP, HNRNPDL, SSBP2, PJA1, KARS1, S1PR5, TBC1D4, PIK3IP1, EIF3F, SKAP1, RPS8, ABLIM1, PTCH1, CXXC5, BLNK, DNMT1, PCYOX1L, TOMM70, RNASEH2B, BUB3, CCT3, RPL10, GCSAM, SBK1, URI1, CRIP1, ICAM2, HLA-DQA1, TLE5, GPR171, STK39, MRI1, PRKCQ, ARHGEF3, TTC27, STMN3, RPS4X, EOMES, TCTN1, FAM117B, PPP3CC, GLOD4, TTC39C, GNLY, SLC25A5, SUPT16H, CD8B, AFF3, HSPA9, NFATC2, NR1D2, NRROS, MORC2, SPON2, SIT1, RORA, APOL3, CBLB, ARL14EP, ARL2BP, OXNAD1, IL32, RPS19, POLR1B, RPL13, NSMCE3, RPL14, PPIH, XRCC6, KLRF1, NLRC3, PSMG2, RPL23A, UBAP1, SLC4A7, FCER1A, ISOC1, TRIT1, NHP2, CD247, GIMAP1, IRF8, CD6, FXYD5, MCUB, NOA1, PPP1R16B, CD3G, HSPD1, HLA-DPA1, SPN, CYB5B, NOP56, SMYD2, TCF7, KLRG1, IMP3, PTPRCAP, TRIM44, SNU13, CTCF, RPS28, MCCC2, HLA-DOA, DPP4, SNRNP200, LPXN, METAP1, CD27, RFTN1, SF3A3, FAM162A, LAX1, BIN1, USP32, HNRNPH1, FBXL16, STAT4, SYTL2, NXT1, ERP29, FGFBP2, SUN1, PUF60, PTPN4, MOAP1, MATK, CCND2, PRKCH, RPL18, NOB1, RPL3, EPRS1, ELP2, CCR6, MGA, SLBP, LPIN1, UTP4, ZNF395, LRRC47, CD74, C12orf57, ARHGEF18, CD2, THUMPD1, ST6GAL1, GAR1, ZNF146, HLA-DMB, PAQR8, CD3E, DYRK2, EIF3D, DNAAF5, HNRNPA1, CLSTN1, MTR, LRRN3, DDX18, MYCBP2, LRIG1, PTBP1, DDX21, ITM2A, GTPBP3, CD96, FBXO21, NFE2, FCRL3, NELFCD, EIF3A, GIMAP7, ECI2, FBL, PAFAH2, ZNF529, GCN1, RUNX3, IPO5, RPL7A, CCT4, FAM78A, KLRD1, NUP205, EXOSC10, BIRC3, EEIG1, SIRPG, EIF3E, PRPF19, RRS1, NFATC3, RPL29, TTC3, NUP93, HLA-DMA, IL2RB, ST3GAL5, FUS, AKR1B1, NONO, RPL22, MAF, CD3D, SCRN1, VMA22, HSPA8, SH3YL1, TXK, TECR, RRP1B, SEC31A, TBX21, TRABD2A, RPL13A, NMT2, NOL11, SLAMF6, TAF4, LDHB, TBC1D9, PRF1, FAM53B, DDX47, PYHIN1, OSGEPL1, ID3, MAP3K4, SIDT1, ZNF664, TOP2B, TNFRSF25, IMMT, DOCK10, CD5, FN3KRP, GRINA, TGFBR3, GPR183, HNRNPA0, NUDT9, ESYT1, CUL1, PRAG1, RABL2B, RPL5, HMGN3, NPM1, MTX3, SPOCK2, M6PR, EIF3H, RBBP7, DKC1, PRPS1, POLD2, ZNHIT6, UNC119B, APEX1, DDX24, SRSF7, SLC66A3, CD160, CCR7, RABL2A, ATP5MC2, MYC, PRPF8, ATP8B2, THOC1, FAN1, SMS, DDHD2, MTRFR, SLC38A1, FAM43A, ZMYND11, IKZF2, SLC25A6, PASK, NSA2, NAE1, YWHAQ, TTC19, SET, IKZF3, RPL15, TIAM1, RANGRF, SH2D1B, BACH2, SMAD3, UBASH3A, CUTA, SAMD3, LYAR, RRAS2, IARS1, ZBTB38, MEF2C, LEF1, TIGIT, PABPC4, GATA3, TSLIG3B, ESYT2, ZNF573, RPL19, TRIB2, IL7R, IL23A, EPHX2, GZMB, CIB1, GPR18, HIGD2A, NOP53, USP11, P2RY10, KHDRBS1, IL27RA, SMARCE1, ATIC, GZMA, VEGFB, SART3, ATP5F1A, KLRB1, GAL3ST4, ARL4C, KMT2A, FHIT, BET1L, EVL, HLA-DRA, HVCN1, PRKACB, ZNF275, UBAP2, ABTB3, NIPAL3, RPLP2, TSEN54, CFAP20, CLIC3, RPL10A, TULP4, SCAF4, MEAF6, DENND2D, LANCL1, MAGED1, TENT4A, BCKDHB, GIMAP5, CHMP7, GOLGA8A, HTATSF1, KCNA3, TRAF5, IMPDH2, FTSJ1, PEBP1, MAD1L1, RTL6, CCR5, AUTS2, GZMK, PLSCR3, TRAT1, HLA-DRB1, LRPPRC, HLA-DPB1, GZMM, RPL4, ADGRG1, CHCHD10, ATF7IP2, CXCR5, SH2D2A, RNF125, NUCLEOLIN, ITK, GIMAP6, MPHOSPH10, RPS23, CRTAM, LY9, PAN2, CDC23, APRT, KCTD6, DHRS3, NUP107, PRR5L, EEF1G, RASGRP1, CEP78, MYBL1, RPS5, HACD3, FTO, NKTR, ABCF1, PURA, KANSL3, PLEKHA1, PARP1, DROSHA, SLC7A6, UTP3, SRSF5, ZNF91, ADA, LCK, CD8A, NPAT, RCC2, OCIAD2, DDX27, FCMR, MRPS18B, LUC7L2, ITGA4, CFAP298, KLRK1, THEMIS, NOLC1, TESPA1, FYN, HNRNPR, ZFP64, PRSS23, BLCAP, BCL11B, GPALPP1, GSE1

Column: 41598_2024_51536_MOESM3_ESM.docx-0-Genes
Genes (5): DENND2D, GAPDH, FAM43A, CD160, CX3CR1
